Gene lists read by software from the paper's tables and supplementary files (Rummagene). Names were converted to human gene symbols, whatever the organism studied; row order is not kept.

Genes (19): RPS27, RPS26, RPS24, FAU, RPS20, RPS28, RPS18, RPS25, HTR1E, RPS29, RPS13, RPS16, PSMD1, RPS17, RPS21, RPS23, RPS19, RPS15, RPS5
Column: jci-133-165019-s087.xlsx-Table_S2-Supplemental_Table_2_Summary_of_molecular_and_clinical_symptoms_of_31_individuals_with_CERT1_mutations
Caption: Supplemental tables 1-4

Paper: PMC10178846
